Source: Rummagene, which extracts columns of genes from supplementary tables. Genes are given as human symbols even where the study used another organism, and not in the table's order.

Genes (13): IFNA1, IFNA10, IFNA13, IFNA14, IFNA16, IFNA17, IFNA2, IFNA21, IFNA4, IFNA5, IFNA6, IFNA7, IFNA8
Column: 1471-2156-7-12-S1.xls-Sheet1-Unnamed_1
Caption: The resequencing of 13 IFNA genes in 32 T1D cases identified 152 polymorphisms (see **Additional file 1**)  Additional File 1SNPs identified in the IFNA region. Novel SNPs are denoted by "ss" numbers and previously published SNPs are denoted by "rs" numbers. The gene refers to the IFNA gene in closest proximity to the SNP. Minor allele frequencies are based on the sequencing panel as listed in Table 1. R2 values for non-typed SNPs. Tag SNPs are marked in bold. UTR, untranslated region  Click here for file

Paper: PMC1402321
